Gene lists read by software from the paper's tables and supplementary files (Rummagene). Names were converted to human gene symbols, whatever the organism studied; row order is not kept.

Genes (15): SYN1 HSPA8 SLC18A2 SYT1 SNAP25 STXBP1 VAMP2 RAB3A CPLX1 STX1A SLC17A7 GAD2 GAD1 SYN2 HSP90AA1
Column: molecules-27-07050.nxml--Name
Caption: scores ranging from 60 to 84 while Betweenness Centrality ranged from 0.047 to 0.051 (**Table 1**)  Betweenness Centrality and Closeness Centrality of the 15 selected genesSNAP25HSPA8SYT1STX1AVAMP2SYN1STXBP1CPLX1RAB3ASLC18A2SYN2GAD1HSP90AA1SLC17A7GAD2

Paper: PMC9611144
